Source: Rummagene, which extracts columns of genes from supplementary tables. Genes are given as human symbols even where the study used another organism, and not in the table's order.

Genes (27): MDM2 ERBB2 FGFR1 BRAF AKT2 IDH1 FGFR4 IDH2 ALK FLT4 MET RICTOR ROS1 CDKN2A PDGFRA CDK4 PIK3CA MAP2K1 PTPRB FRS2 FGF2 MTOR PTEN AKT1 SMARCB1 KRAS IGF1R
Column: cells-12-02632.nxml--Gene_Alteration_s

Paper: PMC10670373
